Paper: PMC10140310
Gene lists read by software from the paper's tables and supplementary files (Rummagene). Names were converted to human gene symbols, whatever the organism studied; row order is not kept.

Column: fimmu-14-1132265.nxml--Target_name
Caption: binding activity and sites using a computer-based molecular docking analysis (38). As shown in **Table 1**  Molecular docking results of inflammatory related C498 drug targetsMMP13JAK2CXCR6NLRP1bCCR6IL-1βNFKBIA
Genes (5): NFKBIA MMP13 CXCR6 CCR6 JAK2
